Paper: PMC11440641
Source: Rummagene, which extracts columns of genes from supplementary tables. Genes are given as human symbols even where the study used another organism, and not in the table's order.

Column: nn4c04675.nxml-Table_1-Unnamed_0
Genes (41): A1BG, AGT, ALB, APOA1, APOA2, APOB, APOC1, APOC2, APOC3, APOE, APOL1, ATP5F1A, C1R, C3, C4A, C7, CLU, CRP, DYNLL1, ENO1, F5, FGA, FGB, FGG, FLNA, GSN, HAMP, ITIH1, ITIH2, ITIH4, MASP2, NDRG1, PARK7, PF4, S100A7, SAA1, SERPINA1, SERPINF2, TTR, TUBB1, VTN
